Paper: PMC11722613
Gene lists read by software from the paper's tables and supplementary files (Rummagene). Names were converted to human gene symbols, whatever the organism studied; row order is not kept.

Column: sensors-25-00006.nxml-Table_3-Fault_Label
Genes (5): ATP5PF, F2, F3, F5, F7
